Paper: PMC7339672
Source: Rummagene, which extracts columns of genes from supplementary tables. Genes are given as human symbols even where the study used another organism, and not in the table's order.

Column: v1.xml-Table_1-Gene
Genes (14): ACAD9, ALMS1, BTK, FLNC, HADHB, HCN4, LAMA4, LZTR1, MYH7, NAA15, NDUFB11, PPCS, PRKAG2, TNNI3K
